Source: Rummagene, which extracts columns of genes from supplementary tables. Genes are given as human symbols even where the study used another organism, and not in the table's order.

Genes (32): PLD2, RGS7, INTS9, CBLN2, SHC4, PTPRU, NRG3, IL17RA, BDP1, NT5C2, NTF3, MAN1A2, SYNDIG1L, MED13L, LINGO2, ATP8A2, GABRB3, ADA2, HLA-C, SRA1, CACUL1, DCC, GREM2, CCND2, LPAR1, SMOC2, FUT8, LOXL2, RXFP2, ZFP64, KIFC1, TMEM217
Column: 41598_2020_Article_71336.nxml--Gene_symbol
Caption: 698 SNPs at promoter and exon regions associated with T2D (Table S1). There are **3**  DNA methylation and SNP matching gene list in patients with T2DZFP64GABRB3MED13LRGS7MAN1A2IL17RALPAR1SRA1NT5C2CECR1LINGO2SHC4TMEM217HLA-CNTF3LOC400548SMOC2BDP1FUT8CBLN2PLD2LOXL2DCCNRG3PTPRUATP8A2KIFC1SYNDIG1LCCND2RXFP2GREM2CACUL1INTS9

Paper: PMC7527562
